Paper: PMC5335905
Gene lists read by software from the paper's tables and supplementary files (Rummagene). Names were converted to human gene symbols, whatever the organism studied; row order is not kept.

Column: main.nxml--RNA_binding_protein
Caption: hnRNP A1 can bind AG-rich splicing silencer elements in the HPV16 L1 coding region (**Table 1**)  RNA binding proteins and their effects on their target HPV16 RNAs. If it has been identified, the target splice acceptor (SA) or splice donor (SD) site is listedSRSF1SRSF2SRSF3SRSF9Sam68BrmhnRNPA1hnRNPA2/B1hnRNAPC1/C2hnRNPDhnRNPHhnRNPI (PTB)CTCF
Genes (7): CTCF HNRNPH1 SRSF2 SRSF3 KHDRBS1 SRSF1 SRSF9
